Source: Rummagene, which extracts columns of genes from supplementary tables. Genes are given as human symbols even where the study used another organism, and not in the table's order.

Genes (5): DRD1, DRD2, DRD3, DRD4, DRD5
Column: 13104_2025_7523_MOESM2_ESM.docx-0-Gene; 13104_2025_7523_MOESM4_ESM.docx-0-Gene

Paper: PMC12628939
